Gene lists read by software from the paper's tables and supplementary files (Rummagene). Names were converted to human gene symbols, whatever the organism studied; row order is not kept.

Genes (2319): A2M, AARD, AASS, ABCA8, ABCB1, ABCC8, ABCD3, ABCG1, ABHD14A, ABHD3, ABITRAM, ABLIM1, ABR, ABRACL, ABT1, ACAA1, ACACA, ACADS, ACAP3, ACBD4, ACCS, ACO1, ACO2, ACOT11, ACOT12, ACOT6, ACSL5, ACSS1, ACSS3, ACTG1, ACTL6A, ACTL7A, ACTR1B, ACTR2, ACVR1C, ACYP2, ADA, ADAM23, ADAMDEC1, ADAMTS12, ADAMTS16, ADAMTS19, ADAMTS2, ADAMTS6, ADARB2, ADCK2, ADCY2, ADCYAP1R1, ADD2, ADGRA3, ADGRL2, ADGRV1, ADM, ADRB1, ADSL, ADTRP, AEBP1, AFAP1L2, AFTPH, AGAP1, AGFG1, AGL, AGMO, AGPAT4, AGTRAP, AHNAK, AHRR, AHSG, AIG1, AIM2, AIRIM, AJAP1, AKAP12, AKAP13, AKAP6, AKIRIN1, AKR1B10, AKR1D1, AKR1E2, ALAS1, ALCAM, ALDH1A1, ALDH1A2, ALDH1A3, ALDH1B1, ALDH1L1, ALDH1L2, ALDH2, ALDH8A1, ALDOA, ALDOC, ALG10, ALG10B, ALG11, ALKBH1, ALKBH3, ALKBH4, ALOX5, ALPK2, ALPL, ALS2CL, AMOTL1, ANAPC4, ANAPC5, ANG, ANGPT4, ANGPTL1, ANK2, ANKH, ANKLE1, ANKRD24, ANKRD34C, ANKS1A, ANO1, ANO4, ANP32B, ANXA1, ANXA11, ANXA2, ANXA4, ANXA5, ANXA6, ANXA7, AOX1, AP1S1, AP3S1, AP4S1, AP5M1, APBA1, APBA2, APBB2, APEH, APOBEC1, APOBEC3H, APOE, APP, AQP1, AQP9, ARAP1, ARC, ARF5, ARHGAP15, ARHGAP20, ARHGAP21, ARHGAP22, ARHGAP24, ARHGAP25, ARHGAP26, ARHGAP44, ARHGEF11, ARHGEF28, ARHGEF3, ARID5B, ARIH1, ARMC2, ARMC3, ARSB, ART4, AS3MT, ASAP2, ASCC3, ASRGL1, ASS1, ATG4C, ATG9B, ATP11A, ATP12A, ATP1A2, ATP2A2, ATP2B4, ATP2C2, ATP5PD, ATP5PF, ATP6V0E1, ATP6V1H, ATPAF1, ATRNL1, ATXN1, ATXN7, ATXN7L1, AUTS2, AVL9, AVPR1A, AXL, B3GALNT1, B3GALT4, B3GAT2, B9D2, BAG2, BAG3, BAK1, BANK1, BASP1, BBLN, BBOX1, BBS9, BCHE, BCKDHB, BCL11A, BCL2, BCL3, BCL6B, BCO1, BCR, BDH1, BEND6, BFSP2, BHLHE22, BID, BIRC5, BLOC1S3, BMERB1, BMP7, BMPER, BMPR1A, BOD1L1, BOK, BORCS6, BPHL, BRF1, BRINP3, BRK1, BSPRY, BTBD10, BTBD3, C10orf88, C12orf56, C12orf75, C14orf132, C18orf21, C19orf12, C1QB, C1QL1, C1QL3, C1QTNF3, C1QTNF6, C1orf21, C1orf216, C22orf23, C22orf39, C2orf72, C3, C4A, C4B, C5orf34, C5orf63, C6orf132, C8orf48, C8orf76, C9, C9orf152, CA10, CA12, CA13, CA2, CA8, CAB39, CABP1, CACNA1E, CACNA2D1, CACNA2D3, CACNB2, CACNG4, CACNG5, CACUL1, CAD, CADM1, CADM2, CADPS2, CALN1, CAMK1D, CAP2, CAPG, CAPN5, CAPS2, CARD19, CARD6, CARMIL1, CASD1, CASP6, CASS4, CAV1, CAV2, CAVIN1, CBLN2, CBR1, CBR3, CBR4, CBX8, CC2D2B, CCAR1, CCBE1, CCDC106, CCDC127, CCDC136, CCDC141, CCDC191, CCDC74A, CCDC74B, CCDC78, CCDC80, CCDC88A, CCM2L, CCN3, CCN5, CCNB2, CCSER1, CD151, CD200, CD207, CD209, CD226, CD24, CD33, CD4, CD40, CD44, CD59, CD93, CDC42BPA, CDC42BPG, CDC42EP2, CDH1, CDH10, CDH19, CDH2, CDH4, CDH6, CDIP1, CDK14, CDK18, CDK5RAP1, CDK8, CDKN1C, CDKN2B, CDNF, CDON, CDR2, CDSN, CDYL2, CEACAM1, CEACAM3, CEACAM5, CEACAM6, CEACAM7, CEACAM8, CEBPB, CELF4, CENATAC, CEND1, CEP104, CEP15, CEP164, CEP170, CEP70, CEP72, CERCAM, CERKL, CERS4, CERS6, CES1, CFAP20DC, CFAP74, CFLAR, CGREF1, CHCHD6, CHCHD7, CHDH, CHI3L1, CHL1, CHMP7, CHN1, CHST1, CHURC1, CHURC1-FNTB, CIBAR1, CIDEA, CIITA, CIMAP1C, CITED2, CKAP4, CLCA4, CLDN1, CLDN11, CLEC10A, CLEC11A, CLEC2D, CLEC3B, CLEC4C, CLEC5A, CLGN, CLIC1, CLNK, CLYBL, CMBL, CMKLR1, CMSS1, CMTM5, CMTM7, CNN3, CNNM1, CNOT10, CNOT8, CNP, CNPY1, CNRIP1, CNTD1, CNTF, CNTLN, CNTN3, CNTN4, CNTN6, CNTNAP1, CNTROB, COBLL1, COCH, COL11A1, COL11A2, COL12A1, COL14A1, COL16A1, COL1A1, COL23A1, COL27A1, COL28A1, COL2A1, COL4A1, COL4A3, COL5A1, COL5A2, COL5A3, COL6A1, COL6A3, COL8A1, COLEC11, COLEC12, COMMD4, COMMD7, COMT, COPG2, COQ4, CORO2A, COX15, COX16, COX6B2, CP, CPEB1, CPNE4, CPNE7, CPNE8, CPPED1, CPSF6, CPXM1, CRABP1, CREB1, CREB5, CREBRF, CRIM1, CRIP2, CRIPT, CRISPLD2, CRNKL1, CRPPA, CRY1, CRYGS, CRYL1, CSDC2, CSPG4, CSRP1, CST9L, CSTB, CSTPP1, CTBP2, CTBS, CTH, CTHRC1, CTNNA3, CTNNB1, CTNND1, CTSC, CTSF, CTSO, CTSZ, CTTN, CUL1, CUL9, CXCL10, CXCL14, CXCL6, CXXC5, CYB5B, CYFIP2, CYLD, CYP2D6, CYP2J2, CYP39A1, CYP4F8, CYP7B1, CYRIA, CYS1, D2HGDH, DAAM2, DAB2, DAPK1, DBN1, DBX2, DCBLD2, DCC, DCDC2C, DCLK1, DCP1B, DCXR, DDAH1, DDI2, DDX25, DDX4, DENND3, DENND4C, DEPTOR, DGCR6, DGCR6L, DGKI, DGLUCY, DHRS11, DHRS4, DHRS4L2, DHRS7C, DHTKD1, DIO2, DIS3L, DIS3L2, DISP1, DKK3, DLX4, DMPK, DMRTA1, DNAH3, DNAJA4, DNAJB9, DNAJC10, DNAJC15, DNAJC25-GNG10, DNAJC6, DNER, DNM3, DNTT, DOCK5, DOCK9, DOK5, DPCD, DPH6, DPP10, DPP4, DPP6, DPY19L1, DPY19L2, DPYSL4, DRC8, DSTYK, DTD1, DUSP10, DUSP12, DUSP18, DUSP19, DUSP5, DYNC1I1, DYNC1I2, DYNC2I2, DYRK4, EAF2, EBF1, ECE2, ECHDC2, ECHS1, EDIL3, EDNRB, EEF1AKMT1, EEF1AKMT4-ECE2, EEFSEC, EFEMP1, EFNA1, EFNA5, EFS, EGFR, EHD3, EID1, EIF2AK4, EIF3E, EIF4A3, EIPR1, ELAPOR2, ELAVL3, ELF2, ELFN1, ELN, ELOVL7, EMB, EMILIN3, EML2, EMP2, EN2, ENAM, ENKUR, ENO1, ENO2, ENPP2, ENTPD6, EOGT, EOMES, EP400, EPB41, EPDR1, EPHA4, EPHA5, EPHB1, EPHX1, EPM2A, EPS15, EPS8, ERBB2, ERBB4, ERG, ERICH3, ERICH5, ERO1B, ESCO2, ESR1, ESRRG, ESYT2, EVC, EVC2, EVI2B, EXOC6B, EXOSC7, EXOSC9, EXPH5, EXT1, EXTL2, EYA2, EYA4, EZR, F13A1, F2, F7, FAAH, FABP4, FADD, FADS3, FAH, FAHD2A, FAIM, FAM111A, FAM114A1, FAM13A, FAM149A, FAM149B1, FAM161B, FAM168B, FAM174B, FAM32A, FAM78B, FANCD2, FANCL, FANK1, FAR2, FAS, FASTKD4, FBLN2, FBLN5, FBN2, FBP2, FBXL2, FBXL7, FBXO16, FBXO32, FBXO36, FBXW4, FBXW8, FCER2, FERMT2, FETUB, FGD6, FGF1, FGF14, FGFBP3, FGFR4, FGGY, FHDC1, FHL2, FHL3, FHOD3, FIBCD1, FIRRM, FKBP10, FKBP11, FKBP5, FKBP7, FLNC, FMN1, FMN2, FMO1, FMO2, FMO4, FMO5, FN3K, FN3KRP, FNDC1, FNIP2, FNTB, FOXK1, FOXL2, FRAT1, FRK, FRMD4A, FRMD6, FRMPD2, FRRS1, FRS2, FRZB, FTCD, FTL, FUCA2, FUOM, FUT4, FUT9, FYB1, FYCO1, FZD10, FZD3, FZD6, FZD7, G6PC3, GAA, GAB1, GABARAP, GABPA, GABRG1, GAL3ST1, GALK2, GALM, GALNS, GALNT10, GALNT14, GALNT17, GALNT18, GALNT3, GALNT6, GALNT9, GAP43, GARIN1B, GARIN5B, GARNL3, GART, GAS1, GAS2, GAS2L1, GAS6, GAS7, GASK1B, GATM, GBE1, GCA, GCKR, GCNT1, GCOM1, GDAP1, GDF7, GEM, GFAP, GFPT2, GFRA1, GFRA4, GGACT, GGT7, GHR, GIMAP4, GIT1, GJB3, GJC3, GLB1L2, GLCCI1, GLDN, GLI2, GLIPR2, GLO1, GM2A, GNG10, GNG2, GNG8, GNPDA1, GNPDA2, GOLGA7, GOLGA7B, GOLIM4, GOLM1, GPC2, GPC5, GPM6A, GPN3, GPR146, GPR158, GPR161, GPR19, GPR35, GPR37, GPS1, GRAP2, GRB10, GRIA1, GRID1, GRID2, GRIK1, GRIK2, GRIK4, GRIN2C, GRIP1, GRK3, GRK4, GRM4, GRM5, GRM7, GRM8, GSAP, GSDME, GSG1L, GSR, GSTK1, GSTM1, GSTM3, GSTO1, GSTP1, GTF2E1, GTF2H5, GTF2IRD1, GTF3C1, GUCY1A1, GUCY1B1, GUCY2C, GUSB, GXYLT2, GYG1, H2BC18, HACL2, HADHB, HAPLN3, HAPLN4, HAUS2, HAUS4, HDAC1, HDAC11, HDAC9, HDDC3, HEATR3, HEATR4, HECW2, HERC3, HEXA, HFE, HHAT, HIVEP1, HIVEP2, HJURP, HK2, HLA-A, HLA-B, HLA-C, HLA-DMA, HLA-DQB1, HLA-E, HLA-F, HLA-G, HLCS, HM13, HMCN1, HMGCLL1, HMMR, HMOX2, HNF1A, HNF1B, HNF4G, HNRNPCL1, HNRNPCL2, HNRNPCL3, HNRNPCL4, HOGA1, HOPX, HOXA3, HOXA7, HOXD13, HOXD3, HOXD8, HOXD9, HP1BP3, HPGDS, HPS1, HPS6, HPSE, HS3ST1, HS3ST2, HS3ST3B1, HS3ST4, HS3ST6, HS6ST3, HSD17B12, HSD17B2, HSPA12A, HSPA1A, HSPA1B, HSPA8, HSPB8, HSPD1, HTATIP2, HTR7, HTRA1, IER3, IFI35, IFI44L, IFIH1, IFITM1, IFNK, IFT70A, IFT70B, IGF2BP3, IGF2R, IGFBP4, IGFBP5, IGFBP7, IGFBPL1, IKZF1, IL10RB, IL17RA, IL17RB, IL17RC, IL18R1, IL19, IL1R1, IL1RAP, IL2RA, IL33, IL36R, IL6, IL6ST, ILDR2, IMMP2L, IMPA2, IMPACT, INHBB, INPP4A, INPP4B, INSC, INSIG1, INSL5, INSL6, INTS8, IPCEF1, IPO13, IQGAP2, IRAK3, IRAK4, IRF2, IRF4, IRS1, ISCA1, ISLR, ISM1, ISOC1, ISOC2, ITGA2, ITGA3, ITGA4, ITGAE, ITGB2, ITGB3, ITGB4, ITGB5, ITGB8, ITGBL1, ITIH3, ITIH5, ITPK1, ITPR2, ITPRIPL2, IYD, JAG1, JAG2, JAKMIP1, JDP2, JHY, JKAMP, JMJD8, KANK1, KANSL1L, KATNAL2, KAZALD1, KAZN, KBTBD11, KCNA2, KCNA4, KCNA6, KCNAB1, KCNC3, KCNC4, KCND2, KCND3, KCNF1, KCNIP1, KCNIP4, KCNJ10, KCNJ3, KCNJ9, KCNK1, KCNK10, KCNK13, KCNK2, KCNMA1, KCNMB4, KCNN1, KCNN2, KCNQ2, KCNQ3, KCNQ5, KCNV1, KCTD1, KCTD14, KCTD16, KHDRBS3, KIAA0040, KIAA1549, KIAA1549L, KIF11, KIF17, KIF18B, KIF19, KIF1C, KIZ, KL, KLF10, KLHDC1, KLHDC7A, KLHL10, KLHL14, KLHL5, KLKB1, KPNA2, KRABD1, KRABD4, KRT2, KRTAP5-2, KRTAP5-5, KSR1, KTN1, L3HYPDH, L3MBTL4, LACC1, LACTB2, LAD1, LAMA2, LAMA3, LAMB1, LAMC1, LAMC2, LAMC3, LAMTOR3, LAPTM4B, LARGE1, LARP1B, LARS2, LAYN, LBP, LCK, LCN10, LCP1, LCP2, LCTL, LDAF1, LDB2, LDB3, LDHA, LDLRAD4, LEF1, LEPR, LETM1, LGALS1, LGALS12, LGALS3BP, LGMN, LHFPL3, LHFPL4, LHFPL6, LHPP, LIN7A, LINGO4, LIPC, LMAN1L, LMCD1, LMO2, LMO3, LMO4, LMO7, LMX1B, LNPEP, LOX, LOXL1, LOXL2, LOXL3, LPAR1, LPCAT2, LPXN, LRAT, LRIG3, LRMDA, LRP11, LRP12, LRP5, LRRC14B, LRRC3, LRRC32, LRRC61, LRRC8C, LRRC8D, LRRIQ3, LRRK2, LRRTM4, LSAMP, LSM7, LTBP1, LTBP2, LTBR, LUC7L3, LUM, LUZP2, LXN, LY6E, LYPLA1, LYPLAL1, LYRM2, LYRM4, LYSMD3, LYZ, MAFB, MAGI1, MAGI2, MAGOHB, MAIP1, MAMDC2, MAN1A2, MAN2B2, MANEA, MAP2, MAP2K5, MAP3K4, MAP4, MAPK12, MAPK8, MARK3, MAS1, MAST1, MAST4, MAVS, MB21D2, MBD4, MBD5, MBIP, MBOAT2, MBP, MCC, MCHR1, MCM10, MCOLN3, MCTP1, MCTP2, MDGA1, ME1, ME3, MECOM, MED12L, MED13, MED21, MEGF6, MEMO1, MEST, METAP1D, METTL23, METTL25, MFAP3L, MFAP5, MFSD2A, MFSD6, MGAT4A, MGMT, MGST1, MGST2, MGST3, MICAL1, MIGA1, MISO1, MKS1, MLH3, MMAB, MMD, MMD2, MME, MMRN1, MMRN2, MOB1B, MOBP, MOCOS, MOCS2, MON1A, MORN2, MOXD1, MPG, MPIG6B, MPLKIP, MPV17L, MRI1, MRO, MRPL14, MRPL27, MRPL33, MRPL48, MRPL9, MSH3, MSI2, MSL1, MSR1, MSRA, MSRB2, MSX1, MTCL3, MTERF2, MTFP1, MTFR1, MTHFS, MTMR11, MTR, MTRR, MTUS1, MUC20, MUC21, MYBL1, MYBPC1, MYD88, MYEF2, MYH10, MYH14, MYL12A, MYL9, MYLK, MYO10, MYO16, MYO1B, MYO1E, MYO5B, MYO6, MYOF, MYPOP, MYRIP, MYT1L, MYZAP, NAA25, NAA35, NAALAD2, NAALADL2, NAB2, NABP1, NALCN, NAP1L5, NARF, NAT8, NAV2, NBAS, NBEA, NCALD, NCKAP5, NCOA2, NDC80, NDN, NDOR1, NDRG1, NDRG2, NDUFAF3, NDUFB4, NDUFB5, NDUFS5, NDUFS6, NDUFV3, NEB, NEDD4L, NEIL3, NEK3, NELL1, NELL2, NENF, NET1, NETO1, NEURL2, NFATC4, NFIB, NFS1, NFYB, NHEJ1, NHLRC1, NHLRC2, NIBAN1, NIBAN3, NID1, NID2, NIPSNAP1, NIPSNAP3A, NISCH, NKAIN1, NKAIN2, NKX3-1, NKX3-2, NLRC5, NLRP3, NME5, NME6, NME7, NMI, NMRK1, NOAZFP, NOCT, NOL4, NOL4L, NOS3, NOTCH3, NOX4, NPAS3, NPFFR2, NPL, NPPA, NPR3, NPTX2, NPTXR, NQO1, NQO2, NR1D2, NR1I2, NR3C2, NRDE2, NRF1, NRG2, NRG3, NRN1, NRP2, NRXN1, NRXN2, NSA2, NSD2, NSF, NSMCE1, NSUN3, NT5C3B, NTAN1, NTNG2, NTPCR, NTRK2, NTSR2, NUAK2, NUDT12, NUDT13, NUDT7, NUF2, NUP93, NUPR1, NXPH1, OAS1, OCA2, OCIAD2, OLA1, OLFM1, OLFM2, OLFML1, OPA1, OPCML, OPN3, OPRM1, OPTC, OR10AD1, OR2D3, OR2S2, OR4C12, ORC1, ORC5, OSBPL11, OSBPL6, OSCP1, OSMR, OTUB2, OXSR1, OXTR, P2RX1, P2RX2, P2RX4, P2RX5, P2RX7, P3H2, P3H4, P4HA3, PABPC4L, PAFAH2, PAK1, PALD1, PALM2AKAP2, PALMD, PAPOLB, PAPSS1, PAPSS2, PAQR8, PARD6G, PARP12, PARP14, PARP16, PARP4, PARVB, PARVG, PATL1, PAX6, PAX8, PAX9, PBXIP1, PCDH9, PCDHA3, PCDHA4, PCDHB10, PCDHB13, PCDHB2, PCDHB3, PCDHB4, PCDHB5, PCDHB6, PCDHB7, PCDHB9, PCDHGA1, PCDHGA12, PCDHGA6, PCDHGA7, PCDHGB1, PCDHGB7, PCGF1, PCGF2, PCGF5, PCM1, PCMTD1, PCMTD2, PCNA, PCOLCE2, PCSK1, PCSK6, PCSK9, PDCD10, PDCD6, PDE1C, PDE2A, PDE3B, PDE4B, PDE4D, PDE4DIP, PDE8B, PDE9A, PDF, PDGFC, PDGFD, PDGFRA, PDGFRL, PDIA5, PDK1, PDK4, PDLIM3, PDLIM4, PDSS2, PDXDC1, PDZD2, PDZRN3, PDZRN4, PEBP4, PECR, PEG3, PELI2, PEMT, PERP, PEX11A, PEX3, PEX5L, PEX6, PFDN1, PFKP, PGAM2, PGGHG, PHACTR2, PHF1, PHGDH, PHKB, PHKG1, PHLDB2, PHLDB3, PHTF1, PHYH, PIAS2, PIDD1, PIERCE1, PIEZO1, PIEZO2, PIGP, PIK3C2B, PIK3CG, PITPNC1, PKIB, PKNOX1, PKP1, PLA2G4A, PLA2G6, PLA2G7, PLAAT3, PLAGL1, PLAU, PLCB1, PLCB4, PLCD1, PLCD3, PLCD4, PLCE1, PLCL1, PLD1, PLEK, PLEKHB2, PLEKHH2, PLEKHO1, PLIN2, PLIN3, PLLP, PLOD2, PLPP5, PLPP7, PLSCR1, PLXDC2, PM20D2, PNKP, PNP, PNPO, POFUT2, POLN, POPDC1, POSTN, POU2F3, PPARGC1A, PPCS, PPFIBP1, PPIC, PPIG, PPIL4, PPIL6, PPM1K, PPP1R1B, PPP1R3B, PPP1R3C, PPP4R4, PRDM5, PRDM8, PRDM9, PRELID2, PREP, PRIM2, PRKACB, PRKAG2, PRKAR1B, PRKCA, PRKCB, PRKCE, PRKCH, PRKCQ, PRKD1, PRKD3, PRKG1, PRKN, PRMT8, PRPF4, PRPF40A, PRPF6, PRR5L, PRRX2, PRSS23, PRUNE2, PRXL2A, PSAP, PSCA, PSD4, PSEN2, PSG1, PSG11, PSG2, PSG3, PSG4, PSG5, PSG6, PSG7, PSG8, PSG9, PSMB9, PSMC6, PSMD5, PSORS1C2, PSRC1, PSTPIP2, PTBP2, PTCHD3, PTCRA, PTGFR, PTGFRN, PTGR1, PTGR2, PTGS2, PTH1R, PTH2R, PTK2, PTK2B, PTPMT1, PTPN13, PTPN14, PTPN5, PTPN9, PTPRE, PTPRK, PTPRN, PTPRS, PTTG1, PTTG2, PVR, PWWP2A, PXDN, PXMP4, PYGB, PYROXD2, QSOX1, QTRT1, R3HCC1L, RAB11B, RAB20, RAB31, RAB36, RAB38, RAB3B, RAB3D, RAB3IL1, RAB7B, RABEP2, RABEPK, RABGAP1L, RAC2, RAD50, RAET1E, RAI14, RALBP1, RALGAPA1, RALGAPA2, RALGAPB, RAMP1, RANBP1, RANBP2, RANBP3L, RAP1GAP2, RAP2B, RAPGEF1, RAPGEF4, RAPSN, RARRES1, RASA4, RASA4B, RASEF, RASGRP1, RASGRP4, RASL11A, RASSF3, RASSF5, RAVER2, RBFA, RBFOX1, RBM33, RBM46, RBM4B, RBM8A, RBMS3, RBMX, RCAN2, RCAN3, RCBTB1, RCBTB2, RDH10, REEP2, RETREG1, RFC2, RFC4, RFX4, RFX5, RGL1, RGS14, RGS16, RGS18, RGS2, RGS6, RGS7, RGS7BP, RGS8, RHBDL2, RHOJ, RIC3, RIGI, RIMKLB, RIMS2, RIMS4, RIN3, RMDN2, RMI2, RMND5A, RNASE1, RNASEL, RND3, RNF212, RNF217, RNLS, RNPEPL1, ROBO1, ROBO2, ROBO4, ROR2, RORA, RPH3A, RPIA, RPL23, RPL35A, RPL37A, RPN1, RPRD2, RPRM, RPS13, RPS14, RPS23, RPS28, RPS6KA2, RPTOR, RRAGC, RSL1D1, RSPH1, RTL4, RTL6, RTN4RL1, RTP3, RUNX1, RUNX1T1, RYBP, S100A1, S100A10, S100A11, S100A13, S100A14, S100A6, SAC3D1, SACK1D, SAFB, SAMD12, SASH1, SAV1, SAYSD1, SBDS, SBF2, SCAND3, SCARA3, SCARA5, SCARF1, SCARF2, SCD, SCFD1, SCN1B, SCRG1, SCRN1, SCTR, SCUBE3, SDC1, SDCCAG8, SDF2, SDHA, SDR42E1, SEC14L4, SEC31B, SEC63, SEL1L, SEL1L3, SELENBP1, SELENOI, SELENOP, SELL, SEMA3C, SEMA3D, SENP2, SERPINA12, SERPINA3, SERPINB6, SERPINB9, SERPIND1, SERPINH1, SERTAD4, SERTM1, SESN3, SETBP1, SETD7, SEZ6L, SFMBT2, SFT2D2, SFXN2, SFXN4, SGCE, SGSM1, SH3BGRL2, SH3BP1, SH3GL3, SHANK2, SHISA4, SHISA6, SHISA9, SHROOM3, SIAH2, SIGLEC6, SIL1, SINHCAF, SIRAL2, SIRPA, SIRPB1, SIRPG, SIRT3, SIRT5, SIX1, SKAP1, SKAP2, SKOR1, SLAMF6, SLAMF8, SLC10A5, SLC12A7, SLC12A8, SLC13A3, SLC14A1, SLC16A13, SLC16A14, SLC17A2, SLC18B1, SLC19A2, SLC1A2, SLC1A4, SLC1A5, SLC20A1, SLC20A2, SLC22A15, SLC22A4, SLC24A3, SLC25A13, SLC25A21, SLC25A24, SLC25A37, SLC25A48, SLC27A3, SLC27A6, SLC29A1, SLC29A3, SLC2A10, SLC2A13, SLC30A4, SLC30A9, SLC35C1, SLC35F3, SLC37A1, SLC37A2, SLC38A1, SLC39A11, SLC39A8, SLC41A1, SLC41A2, SLC44A5, SLC49A3, SLC4A4, SLC4A8, SLC50A1, SLC6A1, SLC6A11, SLC6A17, SLC71A2, SLC75A1, SLC8A1, SLC8A3, SLC9A9, SLCO1C1, SLCO2B1, SLCO4C1, SLFN13, SLIT1, SLIT3, SLITRK1, SLITRK6, SLU7, SMARCA2, SMARCE1, SMCO4, SMIM20, SMIM23, SMIM3, SMOC2, SMURF1, SMYD5, SNAPIN, SNCA, SNCB, SNF8, SNTA1, SOD3, SORBS2, SORBS3, SORCS2, SORCS3, SORL1, SOSTDC1, SOX5, SOX6, SP2, SP6, SPART, SPATA13, SPATS2L, SPC24, SPEF1, SPI1, SPINK5, SPIRE1, SPMIP7, SPOCK1, SPRED1, SPSB1, SPTBN5, SPTLC2, SRA1, SRGAP2, SRGAP2B, SRGAP2C, SRGAP3, SRSF9, SSBP4, SSR2, ST18, ST20-MTHFS, ST3GAL3, ST3GAL6, ST6GAL2, ST6GALNAC5, ST8SIA3, STAM, STAMBPL1, STARD13, STAT5A, STAT5B, STAT6, STC2, STEAP2, STK32A, STK33, STK39, STMN1, STOM, STON1, STON1-GTF2A1L, STUB1, STX17, STX6, STX8, STXBP2, STXBP6, SUFU, SUPT16H, SUPT3H, SUPT4H1, SUSD5, SV2A, SVEP1, SVIL, SWT1, SYCP2L, SYCP3, SYF2, SYK, SYNC, SYNJ2, SYNPR, TAC3, TAF4B, TAF7, TAFA2, TAGLN2, TANC1, TBC1D4, TBX15, TBX18, TCAF2, TCERG1L, TCF4, TCL1A, TCP11L2, TEAD1, TEKT1, TENM4, TENT5C, TEX44, TF, TGFA, TGFB1, TGFBR3, TGFBRAP1, TGIF1, THAP3, THBS2, THNSL2, THRB, THRSP, THSD7A, THTPA, THUMPD3, THY1, TIAM1, TIAM2, TIMM9, TIMP3, TINF2, TIPRL, TK2, TLK1, TLR3, TLR6, TM4SF1, TMBIM1, TMC4, TMC6, TMC8, TMCC1, TMCC3, TMED10, TMEFF2, TMEM100, TMEM108, TMEM116, TMEM117, TMEM121, TMEM126A, TMEM132B, TMEM132D, TMEM132E, TMEM135, TMEM138, TMEM141, TMEM144, TMEM14A, TMEM150C, TMEM163, TMEM17, TMEM177, TMEM185B, TMEM186, TMEM200A, TMEM204, TMEM216, TMEM220, TMEM221, TMEM223, TMEM231, TMEM235, TMEM243, TMEM267, TMEM278, TMEM35B, TMEM37, TMEM41B, TMEM50A, TMEM51, TMEM63A, TMEM80, TMEM86B, TMEM98, TMOD1, TMTC1, TNC, TNFAIP6, TNFRSF10B, TNFRSF10C, TNFRSF10D, TNFRSF18, TNFRSF19, TNFRSF1B, TNFRSF21, TNFSF11, TNFSF12, TNIP2, TNN, TNR, TNS3, TOM1L1, TOMM22, TOMM7, TOP1MT, TOP2A, TOR3A, TOX2, TOX3, TP73, TPD52L1, TPD52L2, TRAF1, TRAF3IP2, TRAM1L1, TRAPPC1, TRAPPC9, TRDN, TRERF1, TRH, TRHR, TRIB1, TRIB3, TRIM10, TRIM2, TRIM25, TRIM35, TRIM44, TRIM55, TRIM58, TRIM68, TRIP6, TRMT6, TRPA1, TRPM7, TRPS1, TSACC, TSEN15, TSLP, TSPEAR, TSPO, TSPYL5, TST, TTC13, TTC22, TTC3, TTC4, TTC5, TTF1, TTYH2, TUBA1A, TUBA1C, TUBB2A, TUBB3, TUBB4A, TUBB4B, TUFM, TUSC3, TVP23B, TVP23C, TVP23C-CDRT4, TWF1, TWIST1, TXLNB, TXNDC16, TXNRD2, TYK2, TYR, UBALD1, UBASH3B, UBE2F, UBE2V1, UBE3D, UBL3, UCHL3, UCMA, UGDH, UGGT2, UGT1A6, UMPS, UNC13C, UPP2, USH2A, USP31, USP39, USP40, UST, VANGL1, VAPA, VASH1, VASN, VAV3, VAX2, VCAN, VDR, VEPH1, VEZT, VIPR1, VIT, VLDLR, VPS13C, VSTM2A, VWA5A, VWA5B1, VWF, WDFY1, WDFY3, WDR11, WDR25, WDR43, WDR53, WDR72, WDR89, WIPF2, WNK4, WNT5B, WNT7A, WSB1, WWTR1, XAF1, XBP1, XKR4, XKR5, XKR9, XPA, XPC, XPO5, XPO7, XRCC2, XRCC3, XRCC5, XYLT1, YBEY, YES1, YPEL2, YWHAB, YWHAH, ZBP1, ZBTB10, ZBTB16, ZC3HAV1, ZCCHC2, ZDHHC14, ZDHHC2, ZFAND6, ZFHX4, ZFP36L1, ZFP37, ZFP69, ZFPM2, ZFYVE28, ZHX1-C8orf76, ZIC2, ZMAT2, ZMYM6, ZMYND8, ZNF112, ZNF121, ZNF124, ZNF195, ZNF20, ZNF200, ZNF205, ZNF22, ZNF23, ZNF233, ZNF239, ZNF248, ZNF280D, ZNF282, ZNF286A, ZNF337, ZNF34, ZNF35, ZNF395, ZNF414, ZNF438, ZNF439, ZNF440, ZNF467, ZNF48, ZNF491, ZNF516, ZNF518B, ZNF519, ZNF536, ZNF554, ZNF555, ZNF556, ZNF560, ZNF575, ZNF605, ZNF606, ZNF608, ZNF622, ZNF641, ZNF652, ZNF669, ZNF674, ZNF69, ZNF697, ZNF704, ZNF705A, ZNF705B, ZNF705D, ZNF705G, ZNF749, ZNF763, ZNF768, ZNF770, ZNF771, ZNF780A, ZNF878, ZNF891, ZNHIT3, ZPBP2, ZRSR2, ZUP1, ZZZ3
Column: Data_Sheet_1.xlsx-mouse_to_human_ortholog-ortholog_ensg
Caption: target genes encompass many cell types, showing some degree of overlap (Figure 3 and **Supplementary File**)  Click here for additional data file

Paper: PMC8495168 (part 2 of 2)
